Paper: PMC10643618
Gene lists read by software from the paper's tables and supplementary files (Rummagene). Names were converted to human gene symbols, whatever the organism studied; row order is not kept.

Column: 41598_2023_Article_45965.nxml--Patient_n
Genes (8): IRF8, NEFH, THY1, LPL, MIF, LRP1, STXBP1, RARRES2

Column: 41598_2023_45965_MOESM2_ESM.xlsx-Supplementary_Table_2-Supplementary_Table_S2_The_420-target_protein_list_and_information_on_the_MRM-MS_analyses
Caption: TBI animal model studies using RNAseq techniques with well-known TBI biomarker lists (Supplementary Table **S1**)  Supplementary Tables
Genes (419): IPO7, TNC, TFRC, TPBG, LBP, LHPP, ITGB1, CLTB, HEXA, PLAAT1, EPHA7, GPT, NCF2, MEGF10, GSTM2, MAN2B1, CTBS, HEXB, WEE1, COL4A1, TGM2, RPL8, KCNE2, RPS17, MLF1, RAD50, SLC39A6, ZAP70, MYOF, HADH, NTRK3, ALDH18A1, CSF1, MYD88, ACP5, SCG5, CDH2, RIDA, PENK, UBASH3B, VKORC1, RPL32, RTN4RL1, LAMP2, GLUL, EIF4G1, MAOB, PPA1, ATP1B2, MCAM, COL5A1, TOP2A, SEMA3F, PRKAR2B, NPTXR, ASAH1, JAK2, AGA, SEMA3A, GUK1, TNFRSF1B, MSN, PLAT, NCF1, ENPP2, CDH11, AMPH, MMP11, NBN, ISLR, RTN4R, IGFBP7, TGFB1, STX7, VIP, MIA, TGFBR2, PPP1CC, ASPA, ALDOC, NDRG1, IDH1, TGFB2, TNF, PTN, SCN1B, F5, S100A6, GSTO1, CTSB, NHERF1, A2M, MGST1, OLFM1, FLOT1, CHDH, GPC1, VCAM1, COL1A2, IGF1R, PLTP, IGFBP2, LAMB1, ACTB, SH3BGRL3, ACTA2, PTMA, MAG, ADGRE1, CLU, RRM2, DSP, IDH2, MMP9, CKB, DCHS1, GNAI2, CA2, ECI2, RARRES2, HRAS, TUBB3, DPP7, HARS1, TXNDC15, TRIM2, MADD, TNNI3, TKT, LDHB, RET, COL1A1, CLCN5, NDRG4, ATRN, SNCA, NEO1, FOXO1, GJB6, PPT1, COL3A1, SRM, FN1, CCN1, SPARC, HBA1, LGALS1, MT-CO1, ANXA1, CYB5R3, PDIA6, CDK4, ANG, CST3, STAT3, IL6, LOX, FBLN1, PHGDH, LCN2, CDH13, FGF18, CNDP1, PFN1, MCL1, PRSS23, NNT, PRKAR1A, AGT, MAP1B, IGF1, PRMT5, CXCL8, SCN4B, SRC, S100A4, CCDC80, RPL30, COTL1, CD4, PSMB8, PLCB1, B2M, VEGFA, LGALS3, MAP4, AP2A1, DMD, TYMS, BMP6, PKM, CD47, VIM, NPTN, IL10, COL5A2, NRP2, NCAN, LDLR, IRF8, DBN1, ANK2, DTYMK, SLC16A1, FABP7, C4A, SERPINI1, PRKG1, PSAT1, KIF15, CLEC3B, GNAI3, YWHAB, F12, ARID1A, HMOX1, LAMA5, VTN, IGFBP5, ANLN, CYP2D6, CTF1, PRC1, CXCL10, TIMP2, NOTCH1, APRT, HAPLN1, LCAT, NDC80, CFL1, HSD17B11, CD44, ACOT7, ALPL, ILK, ITGA3, HSD11B1, LUM, NEFL, KALRN, GPR37, MIF, PSMA4, PDCD4, BASP1, RPS13, FOLR1, TTR, MAFB, MGST3, CBLN2, SCUBE2, NPTX1, PSMD13, BCL2L1, LPL, CHGA, NCAM2, SPTBN1, DPYSL5, NEGR1, SET, COL6A1, SCRN1, LRP1, UCHL1, PDXK, QDPR, CALR, COL11A1, CD109, EFEMP1, IVD, SERPINF1, WDR19, THBS2, VDAC1, MAST1, EXT1, S100B, GAD2, CTNNB1, LAMP1, HSPA8, IGF2, ENO2, TLR4, TACC2, SLC40A1, SQSTM1, GSN, AXIN2, DBI, ACTR3B, JUP, PDGFRB, CRYZ, KL, APLP1, FLNA, ADAM9, DBH, SOD1, SOX9, DNER, ALAD, NGF, LMNA, CBS, CAMK2A, NPC1, NPC2, PDE4D, COMT, ARSB, TGOLN2, KCNJ2, RAB8A, QKI, GLOD4, SKAP2, ENO1, DDR1, ACACB, MYB, DDAH1, KLK6, COL6A2, CRH, ISG15, ITIH3, GOT1, CRB2, KIF20B, NPPA, MRPL49, TF, IGFBP3, SERPINE2, AQP4, SLC39A10, PEA15, TBXAS1, CD74, TIMP1, CDC42, DLAT, COL18A1, PROS1, LINGO1, SERPINA3, IFRD1, IL1B, GLRX, CYBA, CAMK2G, ITGB2, PGM2L1, MYC, CTSK, VAPA, FSTL1, STXBP1, CRYM, CCL2, ELN, ABL1, PPP1CB, BCL3, RPS16, HTR2C, OLFM2, ECH1, TXNL1, ANGPT2, SEMA6B, CD14, PSMA6, THY1, CLSTN1, BCR, CPN1, POSTN, ANTXR1, CCK, SOX2, GSTM3, AKR1B10, LGALS3BP, INHBA, ALDH7A1, CADM2, MERTK, JAM3, STMN1, APOE, BDNF, KIF21B, FMOD, EGR1, NEFH, POMC, PTPRZ1, CXCR4, TGFBI, ANXA5, ALDH6A1, ALCAM, HSPA2, EGFR, SSRP1, INHBB, COL14A1, BCHE, DPP4, GFAP, FBXW7, GNG5

Column: 41598_2023_45965_MOESM2_ESM.xlsx-Supplementary_Table_4-Unnamed_3
Caption: TBI animal model studies using RNAseq techniques with well-known TBI biomarker lists (Supplementary Table **S1**)  Supplementary Tables
Genes (79): DBH, NCF2, MGST1, TF, HSPA8, WEE1, FN1, SLC40A1, PSMD13, MYB, NTRK3, HSD17B11, ATP1B2, IGFBP5, LBP, TGFBI, RARRES2, MMP9, CKB, RPL8, GNAI3, IGF1, KL, NEFL, HTR2C, ALCAM, PPP1CC, ANGPT2, CSF1, MCL1, IGF2, ALDH18A1, ACOT7, PRC1, CDH11, VIP, CCN1, NDC80, IRF8, ALDH6A1, STXBP1, LGALS3, SLC39A10, F5, PDE4D, IL10, NPTXR, SRC, CD14, ACTR3B, LRP1, IGF1R, PTPRZ1, GJB6, DNER, FOXO1, THBS2, NEFH, C4A, LPL, FSTL1, PSAT1, ALAD, PGM2L1, NPPA, PRSS23, ACTA2, SOX9, MIA, ABL1, ILK, APOE, SOD1, IL1B, MIF, TFRC, F12, NPC1, LGALS3BP

Column: 41598_2023_45965_MOESM2_ESM.xlsx-Supplementary_Table_7-Unnamed_2
Caption: TBI animal model studies using RNAseq techniques with well-known TBI biomarker lists (Supplementary Table **S1**)  Supplementary Tables
Genes (39): MIF, STXBP1, RARRES2, NEFL, FOXO1, F12, NPTXR, PRMT5, DPP4, KIF20B, VIP, CSF1, LRP1, MGST1, STMN1, ALAD, MMP9, IGF2, ALCAM, IRF8, IGF1, DBH, KL, CD14, ILK, NEFH, IGF1R, ZAP70, NDRG4, GNAI2, THY1, CDH11, NPPA, IL10, FN1, LPL, IGFBP5, WEE1, PROS1
